Paper: PMC3850967
Gene lists read by software from the paper's tables and supplementary files (Rummagene). Names were converted to human gene symbols, whatever the organism studied; row order is not kept.

Column: 1755-8794-6-35-S5.xlsx-DNMT2-Gene_Symbol
Caption: activity in four different datasets: 1 cells treated with the EZH2-depleting drug DZNep in GSE181**5**  Additional file 5: Figure S2Gene lists for the five epigenetic pathway signatures  Click here for file
Genes (44): ARHGEF28 BST2 ID4 MX1 NNMT TNFAIP3 HSPA1A PPP1R12B FOLR2 MAFB CA2 OAS1 CFAP74 HSPA6 RTN2 DUSP5 STAT1 NEDD4L SESN1 HSPD1 GABARAPL1 DNAJA1 SAMD4A TRIB1 VAV3 HADH ZDHHC13 DYRK1A IFITM1 HSPH1 ISG15 MANF CFLAR CDC42EP3 HSPA8 GADD45A YPEL5 HBP1 TTPAL BAZ1A IRS2 TYMS GCH1 NEDD9

Column: 1755-8794-6-35-S5.xlsx-EZH2-Gene_Symbol
Genes (273): TINF2 PHLDA1 KCNJ2 LAMP3 NGRN SLIRP LY75 CFAP74 HSBP1 OAS2 TJP1 PIGN DLAT IGF2R VPS13D ZSCAN31 GPER1 IFI6 DAPK1 DUOX1 MYC GRWD1 ERAP1 DENND5B CYB561 BST2 B3GNT3 TGM5 VPS13C PLK3 SHMT1 DDX49 STC1 POLR3G CELSR2 EGFR GUCY1B1 C1R IRF9 CSPG4 SH3BGR PTPRO ZNF444 SPSB3 BPTF SRSF3 GTF2H1 CDK5R1 PCLO SFI1 ARHGEF16 SLC25A11 BCL11A LYST CPE DNMT1 PTPRM IFI44 PLCB1 SNCA COL14A1 ADGRF5 CRIP2 BLTP1 FRAT1 RBL2 CLK1 BTBD8 AP3M2 EID1 ATP9B CDK12 SPATA2L BRD3 TGFBR2 ITGB5 PTCH1 NFKBIE MTCH2 FOLR2 CKAP5 ZC3HAV1 IVL PIK3IP1 MED23 VSNL1 SLC11A2 PLK1 GPR176 HSPB8 PRMT5 LHFPL2 DCTN5 RNMT GLB1L2 ATP7B SOCS2 ARHGEF28 ZNF443 CADM1 MMP1 CLCN4 DST A2M ELF3 RTN2 HSPD1 RNF126 PSMD10 EPPK1 NSFL1C RO60 LRP4 TLE1 PLA2G4C TUBB HERC6 ISG15 RTF1 DKK3 CBR1 TNFSF10 CAMKK2 ATRN TADA3 APOL6 PHF20 PGAP1 CHL1 KCNH2 HSPA6 CHRNA9 STAT1 FANCI SRSF2 TAF12 MMP13 FZD5 SLPI GRHL2 WAS NUDC OAS1 EEF1E1 ERI3 IRF7 SMCHD1 MST1R AHNAK2 CX3CL1 MX2 FBXW11 TPM2 MX1 PPP1R15A PARP12 CNNM2 RPS6KA5 FBXO38 SYNJ1 HNRNPM MCM9 JAK3 SAT1 DUSP5 TNC PDSS1 LGR5 YBX1 ALDH4A1 PRKAR1A RAB20 ATP8A1 KIF25 CYP1A1 FUT3 ENSA GPSM3 LRCH4 SLC7A6 ITM2A SHTN1 CHTOP POP1 NPRL3 MYO6 SLC19A2 SLC6A8 PAWR SP100 FSCN1 CEMIP2 WAC KIF1B RAD23B URGCP IFITM1 ABHD17A GNAS SOX13 GLRB HSPA1A SVEP1 DUSP6 MAPK14 CEP350 TFPT DPY19L4 EMC9 ATF5 FARSA IFIT1 GNA12 HNRNPAB ARFGEF2 COX17 IGSF3 BTG2 RPL10 ZDHHC13 DOCK6 MTF2 AKAP9 CCNE1 TWIST1 DYRK1A ZNF821 GLB1L DHX34 FAM234B ANPEP BAHD1 DNAAF2 VCAN TSPAN12 IPPK ZER1 SUN2 DICER1 CYP1B1 CHD9 NCBP2 SUB1 SAMHD1 LYPD3 BEX3 TGIF1 HSD3B1 TLR2 DOP1A PRPF19 CCPG1 SMC2 PAM SAMD9 SRSF8 ARTN MUC1 NFE2L3 AGPAT2 GPRC5C RALB NFASC FAT4 TGFB2 IFI35 LBR RUVBL1 CYB5B WNT5B DDX60 FERMT2 SIRT3

Column: 1755-8794-6-35-S5.xlsx-HDAC1-Gene_Symbol
Genes (64): PDZK1IP1 SERBP1 PDGFB PLPPR2 KLHL24 TNPO1 APOBEC3B DAPK3 SOD2 RB1CC1 NHLRC2 IFIT1 MX1 TTC9 LYPD1 NAV2 ZNF324 S100A8 ELMO2 ARMC7 KLF6 EGR3 MT1HL1 KRT75 EGR1 DDX60 PXDC1 RGS2 ID4 PIGZ KLF7 CXCL1 MED13 ZDHHC14 SLC19A1 CXCL8 DICER1 EEF2KMT UGCG RIPK2 STC1 TANK KRT15 LIF JUN S100A9 CXCL5 PIK3IP1 PNRC1 MFSD12 NFKBIA TNFAIP2 MAFF MTM1 TMT1A KYNU PFDN4 GBP2 C14orf132 IL32 IRS2 ICAM1 GATM CFLAR

Column: 1755-8794-6-35-S5.xlsx-HDAC4-Gene_Symbol
Genes (45): CCL2 CHI3L2 ACTA1 AKR1C1 CCL5 HERC6 MMP12 IGFBP5 CXCL5 AKR1C2 CXCL6 PDZK1IP1 OAS1 ICAM1 PI3 MEST SERPINA3 CTSC UBE2L6 CXCL1 CXCL8 IL1B DPP4 S100A9 OXTR BST2 LAMP3 SERPINB3 LTF STAT1 KYNU IFIH1 CXCL10 RIGI OAS3 TNFAIP3 ID3 LCN2 SOD2 IFIT3 CXCL2 IL6 RSAD2 S100A8 RGS2

Column: 1755-8794-6-35-S5.xlsx-Sirt1-Gene_Symbol
Genes (40): CA12 IFT122 ABCC3 XRCC4 EIF4A1 THTPA PDZK1IP1 NFE2L3 RIOK3 HNRNPD ISG15 XRCC2 PDCD6 CD44 C3 OBSL1 TNFAIP3 SOX13 CLEC7A SYNGR1 SQSTM1 HMGXB3 PGF MAD2L1 PDE4C SLC7A8 GPR37 GOLGA4 HNRNPDL CXCL8 CD82 MICALL2 PMAIP1 VGLL1 CXCL5 GOLGA8A PRDX2 COL7A1 HSPA6 SFPQ
